Source: Rummagene, which extracts columns of genes from supplementary tables. Genes are given as human symbols even where the study used another organism, and not in the table's order.

Genes (234): MAPK4, DRP2, F2RL2, FAM171B, KCNS3, SYT3, CABLES1, PAK5, ADPRHL1, XKR7, HID1, AHI1, SCRT2, FIBCD1, ABHD14B, GPR85, GPR12, PRKCE, PRXL2A, RASD2, F2R, SLC32A1, SCGB1D2, WARS1, TMEM240, MSC, SAMD12, WDR47, CHRNB2, LRRTM2, SRGAP3, CA8, GUCY1B1, SFRP1, L1CAM, GLRB, ZEB2, PIK3C2B, ADGRV1, KCNA2, LNP1, KIF5C, MTMR7, STMN1, AMER3, C11orf87, PXDC1, ADAM33, TMCC2, FHL5, CCDC9B, NMNAT2, RIC3, TRIB3, SNORC, NMU, SLC39A12, BEX5, ATP8A1, HSPB1, GABRG1, SLCO1C1, RERGL, ZDBF2, RAB11FIP4, SLC38A11, ZFYVE9, SRCIN1, S100A16, R3HDM1, ALG8, ZNF662, CCNG2, ZMYND12, SLC25A27, BTBD8, PCDHGA9, EPHB6, PDE5A, ZCCHC12, SHISA7, STAC2, PDE7B, MYT1L, ALPL, SRPK2, MEF2C, QPCT, ELAVL4, STMN2, GLRA2, ADCYAP1, CENPV, AFDN, FAM162B, PDXP, FAM174C, SERF2, CNN2, HSPA12A, ITGA7, ARHGAP33, NIPAL2, TAC3, APOLD1, INSM2, TBX3, SDSL, PPP2R2B, CAMSAP3, ARHGEF4, CHST14, SMIM17, ADGRB3, LGALS2, S100A2, ARL9, CHN1, ST8SIA5, TMEM132B, BHLHE22, SMPD3, TSPOAP1, SHMT2, SNX33, PCP4L1, HSD3B7, RGMA, SRRM4, CNTNAP5, HKDC1, CIB1, DYNC1I1, PEG3, TCEAL6, NELL2, ART3, ABLIM2, AAK1, IQGAP2, PHACTR1, ATL1, CRHR1, RASGEF1C, KCNN4, TRNP1, KCNG1, PTPRO, MAP3K10, DACH1, NUDT8, EMCN, MAPK10, ZSWIM5, CD44, TP53I3, THSD7A, SOCS1, DOK4, IQSEC3, FGF14, PNPLA4, ARMH4, ST8SIA3, NBEA, EGFLAM, HSPB3, HR, ENTPD3, WDR17, RIMS3, MRC2, SCRT1, ST6GALNAC5, KAZALD1, DNMBP, NOL4, HSD17B14, DNAJC6, FAHD2B, COX7A1, NPM2, EPHA10, PPM1E, GPC5, FEZF2, P4HA3, RDH10, MCF2L, NEDD4L, ITM2C, CSRNP3, LRRC61, CMTM3, HECW1, GPRASP3, BEGAIN, CNKSR2, RB1CC1, CDKL5, CTTNBP2, UCHL1, SELENON, ZFR2, PRRG3, B3GAT1, SLC17A6, CDKN2B, BRSK1, TPD52L1, ACTL6B, DACT3, PLK2, FAM50B, PKIA, IQCJ-SCHIP1, NETO1, CD200, NAXD, CCDC3, GDAP1, SYT4, TMED7, CELF4, STXBP5L, DLX1, PRDM8, TM4SF18, PRMT2IP, SPNS2, BRSK2, SYT13, CA12, PHLDA1
Column: 40537_2022_643_MOESM2_ESM.xlsx-Table_S6-Differentially_expressed_genes_between_responders_and_non-responders_in_pre-anti-PD-1_treatment_samples

Genes (1795): CEP120, PCDHA3, NDNF, STAP2, MAP3K4, SEMA3C, COQ8B, C1QTNF6, PTBP1, BRCA1, NR2F1, WDR19, PRKD2, SLC4A3, TCEAL2, LMAN1, CPM, PDZD7, PFAS, ZNF607, ZNF814, CHERP, SPART, PIK3C2B, MZF1, OTUD7A, NECTIN1, TMED1, ZNF682, LMBR1L, CDK18, EID2B, SNCA, NDOR1, CRCP, TPRN, MAPK8IP1, IFITM1, INHBB, ZDBF2, YJU2B, ZNF461, AGMO, AKAP8, KIF1C, IFIT1, PLOD3, ABLIM3, DBNDD2, RUVBL2, BRAT1, ATP5MG, MAPRE2, AIF1L, ELOVL7, PDE4D, C1QTNF4, PNPLA7, DNMT3B, ATP1B1, PTPRD, CAPRIN2, GRM3, PDS5A, ADRB2, CCDC71L, SPOCK3, HOXC11, KCNK12, FEZF1, POLE, PIEZO2, ZNF446, FANCI, BTNL9, ASPA, CAD, ARHGAP23, PRKCI, USH1C, BRD4, FABP3, MALT1, GM2A, ZNF772, RABL2A, LMOD1, PCDHB10, REM2, ZNF699, ATP13A1, NKD1, MCCC2, CCNB1, PDIA6, FAM227A, CDCA4, FANCE, IGFBP3, DKK3, C12orf76, FTCDNL1, ACSL5, CA13, LRRC46, KCNH1, DEPTOR, FLNA, DOT1L, HGD, IGFBPL1, ADAMTSL1, OVGP1, LRRC4, SMC5, STK36, TMC6, AK5, EPB41L3, RMI1, EPHA4, ACOX2, RHBDL2, MAP6D1, DCAF15, IP6K2, SLC5A6, POLRMT, MERTK, TMX4, XPR1, ROGDI, KCNK1, GINS1, TPD52L1, TLCD5, CADM3, MYBL2, NOP2, SYMPK, SC5D, VAT1L, E2F5, SOX8, CAMK2D, SLC10A4, NPY, FZR1, MNS1, HS3ST5, GYG1, KCNJ10, HJURP, RINT1, KCNIP2, TMEM147, SLC35F2, MEX3D, H4C12, GSDMD, PGAM1, PLOD2, RBM11, GSTM2, PLK1, FEZ1, ZNF302, ARAP3, NXPE3, PRKCZ, YTHDF1, GCSH, MID1IP1, SIRT2, ST6GALNAC3, MSX1, AKAP12, ENPP4, GALR1, ZBTB45, RIN2, PIEZO1, OMG, LAMP5, ANO4, NUMBL, GPC5, LRRC53, NECAB1, PHYHD1, HSPA12A, HHATL, VOPP1, BCAM, PHYHIPL, CBARP, GTF2IRD1, SSBP2, ARL8A, BAZ1B, CYBRD1, STEAP3, ZNF17, NTSR2, GPX7, TNRC6A, HS6ST1, FN3K, ZNF526, SLC6A12, MIEN1, FAM53B, OPALIN, NPL, P2RY11, STX10, MTURN, ARL10, CERS6, ECI2, FBL, ZNF433, MSRB2, IDUA, FAM111B, NDUFB8, PROB1, MAP1LC3C, PEX16, MTMR2, SLC30A5, PATJ, FAM107B, EGLN3, ZDHHC2, ZNF662, PLCH2, PLLP, WASHC3, SLC8A3, IQCC, RNF19A, POMGNT1, XYLT2, ACTR1A, FXYD7, AMOT, ZFHX4, ZNF417, APLNR, PLEKHO2, TMEFF1, ACHE, INTS15, KCNH8, NPIPA1, AK4, ZBTB10, OPTN, KCNE4, HS6ST2, MCFD2, CMTM5, TMEM52B, ALPK2, SH3BGRL3, CERCAM, SNAP91, WRAP53, CYP2J2, POLR1F, POPDC3, TMCC3, MFAP3L, FAM89A, KIF4A, TRIO, PTGFRN, RHBDF1, SAA1, NLGN4X, ZNF497, PRC1, CYP7B1, IFT27, POR, WASF3, SDAD1, MOB3A, IDI1, ALAD, GNGT2, TOR1B, B3GNT9, TARBP2, TMEM125, CHST10, ZNF418, EFHC1, SCD5, JCAD, CASP2, TBCEL, ZNF667, DAPK3, TTC38, ZNF837, HDAC11, PIGQ, HDAC3, CIBAR1, SHMT2, RECQL, ASNS, ENKD1, TMEM106C, BOK, POGLUT2, FAM78B, GRAMD1A, DNAJB12, CLDN11, RAD51AP1, ROM1, LRRC37A3, ZNF112, CLCA4, SPTLC2, FA2H, FLRT3, GGT7, ZNF416, IMPDH1, ZNF253, GPR62, SPRYD7, FAM13C, GPC3, ICA1L, CMYA5, CFH, CHST14, ZNF581, PTPN21, ADAM12, CCDC24, KCNIP3, DSCAML1, YJEFN3, OSTF1, DLEU7, IFT140, PRR18, PARP16, ULBP2, TCF3, METTL22, FOXJ2, ABCC3, RHPN2, CDT1, RALGDS, ZSCAN1, ERGIC1, DHRSX, NEK7, GGTA1, CHAF1A, POMZP3, LRGUK, UBTD2, RPS6KA6, NKX2-2, ENTR1, DIXDC1, EFNB2, CD99, NUP62, CNTN3, CLEC18C, GNG7, STRN4, ZNF780B, LAMTOR1, CKAP4, UNC45A, CSGALNACT1, ZNF134, CDR2L, EXTL1, ZNF83, DNAH11, LEAP2, HSPB8, CLIC2, TFEB, ZNF613, PLXNB2, NEDD4, KIAA0753, PMPCB, UROS, MXD3, P4HTM, ZNF671, MEGF9, DIPK1A, C1RL, WDR54, CHAC1, FOSL2, SLC25A6, PRKDC, CHI3L1, SHROOM2, ZNF579, ZNF398, ITGB3BP, AGTPBP1, ZNF853, ZEB2, ORAI2, TMEM126B, RAB30, INPP5F, ATG3, FABP5, ZNF264, DDIT4L, PRMT5, DYNLT2B, GLTP, ZNF300, HAPLN2, ZNF749, DENND2A, NUDT7, FDFT1, PCOLCE2, TMCC2, ZNF776, SPX, LYNX1, INPP5E, IPO13, TXLNB, KLHL2, CARNS1, C10orf90, ASL, HDAC7, NUP54, C2orf81, ALKBH4, SMAD1, XRCC2, ZNF544, GPATCH1, PPP1R16B, WBP2, SUGP2, NPR2, PUS7, SOX5, RNF215, ANKRD40, CCN2, LIPG, TUBA1C, MTAP, HOXC10, CFAP418, SETBP1, KLHDC8A, SERPINI1, SALL3, SEC14L5, MRTFA, NUCB1, DNAJC10, DROSHA, RASGRP3, OSMR, GLDN, PDCD5, SOX10, QDPR, TSR2, ZWILCH, PIP4K2A, KHSRP, ZNF12, LDHD, ATP6V1G2, GREM1, DRICH1, KRI1, SGCD, MCUB, FKBP7, FBXL15, STAMBPL1, CPT1C, PCSK6, ZFTA, OGT, SLC29A3, ADCY5, ZNF862, COX17, TYROBP, ZNF211, ZNF14, TP53INP2, CISD1, P2RY1, CDH13, SLC75A1, DNAJC2, AKR1C3, TNFRSF19, KIF5C, GLTPD2, KIF7, ZIK1, EVI2A, TRAIP, SOX15, SNAI2, AURKC, ALCAM, AMER2, SDS, CDK2, MTMR11, NR2F6, FBXO5, NDC1, UGDH, APOC1, NIPAL3, TLE2, HOXC6, ZNF525, LAMA5, PRICKLE1, ESPL1, TICRR, MTSS1, DMPK, STK32C, ZNF845, INPP5A, DSEL, EMX2, DTHD1, ZYX, ZNF491, UHRF1, PEX5L, TEAD2, SIGIRR, TMEM132C, SLC24A2, NOL8, RBL1, CNRIP1, TMX3, E2F7, TUBB4A, POU3F2, NUP155, MYO1D, AASS, PRKRIP1, TMEM237, CAPN3, PPP2R2C, TMEM98, FZD6, ATL2, SLC5A11, COX14, SACS, CDKN2B, FBLN7, PDCD2L, SATB2, SPAG1, NOM1, PGAP4, ZNF419, DEPP1, ZIC1, MKI67, LPCAT1, COA1, SHISA9, RNF152, SLC34A2, BEAN1, NTM, ENHO, PPIC, ASAH1, ADGRL2, FAM107A, BOD1, ZIC4, HEY1, TRIM56, EXTL2, PALM3, TULP3, PLA2G2C, PKP4, UBA2, CHPT1, IRAG1, MBP, SLC26A6, BICRA, TEF, BLOC1S2, HRH1, HOXD10, ZMYND11, PLPP2, TMEM273, ORC5, PCSK4, DESI2, PAPLN, HNRNPA0, NAT14, QPRT, TCTN2, FAM90A1, NTRK1, ATP6V1B2, ACOT7, TENM1, TWIST1, SLC16A1, TMEM221, TSC22D4, GDI2, NHERF2, EPHA5, MITF, CHRNA9, RPGR, P3H3, MSRB3, HS3ST3A1, ZNF805, ZNF558, GJC2, WIZ, CRTAC1, NBPF9, PLCG1, ZNF548, DMBX1, SLAIN1, GNAO1, KANK2, SYNE2, SGMS1, SUN1, SEPTIN4, CLEC18A, KMT2B, RTN3, EEF2K, RCBTB1, EZH2, STMN1, DONSON, MICU1, ZNF471, PCYOX1L, LGI3, KIF5B, CADM2, TMEFF2, PNN, BACE1, CCDC136, MED25, PACC1, PIH1D1, CCDC102A, GPNMB, ZNF227, BICD1, IGSF6, SEMA4D, BCHE, MYH15, NFE2L3, KMT5C, CDH11, INSRR, P3H4, FGF1, MEX3C, TALDO1, MAP4K4, CNPY4, MAD2L1, VKORC1L1, PTCH2, LMTK1, ERBB3, ARFGEF3, KCNG1, SCD, CNOT12, HOXA5, ZNF584, DZANK1, P3H1, ANKS1B, STRN, KIF2C, TMEM158, ATF5, OCIAD2, GTSE1, ASRGL1, ZNF841, PROSER3, PHF14, QTRT1, SEC23A, ZNF569, POMT1, PTGDS, CCDC97, KLF5, NIPSNAP2, PRDM5, LHPP, TNFSF9, CHN2, FXYD1, DNM3, NRIP2, RPN2, POLD2, METAP1D, SCN2B, CC2D1A, CDC25C, ERMN, TMEM229A, ATE1, ZNF532, ATP8A1, POLR1B, MVB12B, BASP1, FOLH1, KLHL4, ERMP1, PDCD4, MAP7D3, ZCCHC17, ECHS1, GOLGA7B, ROR1, DISC1, CACNG1, TUSC3, MKNK2, SLCO1A2, ZNF783, ZNF761, CPSF1, AURKA, TP53, COLGALT1, MT2A, PLPPR1, ADAM9, LANCL1, SLC19A3, MOB3B, ECHDC2, TMEM161A, TMEM278, DNAAF5, MINDY3, RP9, HYCC1, PHLDB1, NOP16, ZNF766, SPC24, TAFA4, PCDHB5, PYCR2, OR2L13, GNG8, FKBP9, FZD7, CA2, DBF4, CTU1, ORC1, TMEM144, NXPH4, ZNF608, RNF13, HOXA6, CCDC146, HAS2, PTPRS, CLCN4, EYA4, ZNF549, WTAP, COL28A1, SMAD5, KCNA5, DPP6, CDK10, CPNE1, SMAGP, SAMD12, PLEKHG1, ENPP6, PTMS, HNRNPA2B1, ZNF423, MGAT5, ZFP30, TINAGL1, RFC2, AOX1, HNRNPAB, APBB1, GRWD1, CRYBB1, FBXO17, TGM1, EHD1, NIPA1, PHACTR3, LRRC17, OTP, PAQR6, SLPI, DPP4, WNK4, PLEKHA1, SFTPC, RASGRF2, FRMD5, PACS2, DCTN6, GRAMD1B, PI4K2A, POFUT1, HOXC9, ACBD5, BIN1, WDR27, OTX1, EID2, PLCL1, ARHGEF3, PPA1, CCDC40, PSD, LSM5, ASPM, BRSK2, DMAP1, NDUFA13, PCDHB14, PHC1, TRRAP, RAB18, GUSB, ZNF324, CDO1, VGLL4, SF3A2, GPX8, ZNF229, TMEM91, PEBP1, ZBTB21, ZNF875, RCC1, ANO6, CYTH1, HS3ST2, CD109, MT1E, CRELD1, NT5DC2, ZNF445, TMEM63A, PLEKHB1, CCZ1, SLC25A33, SH3GL1, ZNF320, ITPK1, RSBN1, LSM14A, ZNF785, ZNF773, LGR5, PCDHB12, ZNF221, SLC6A1, KDM4A, SPPL2B, PSRC1, GTF2I, DOCK6, DOCK9, SLF2, NUP205, TLL2, CDC25A, ZNF791, NCOA4, SHOX2, HOXD9, MAP3K11, IFI27, GIGYF1, WSCD1, TLE1, FBXL6, ZNF488, NALCN, LZTS2, ENOX1, WFDC1, ZNF304, AP4M1, CCNL2, LMF2, MCF2L, FZD3, PCDHGB2, CNPY1, DACT3, TRIP13, CENPH, PDIA5, IZUMO4, COL6A1, HEBP2, CNR1, ZNF835, CELSR1, GLUD1, CCN4, WDR73, PMS2, U2AF2, DRC4, A2M, TSPAN8, PLEKHG3, TSPAN15, RNF24, ZNF155, INAFM1, NOTCH2, C1orf198, CENPT, NT5DC3, ZNF333, SHROOM4, ACSM5, OAT, PLEKHA4, ZNF700, PPP2R3A, LRRC49, GRB10, COCH, KIF1A, A4GALT, INSYN2B, ZNF574, BCAT1, ZNF746, ZNF865, MRO, PAAF1, ZNF516, HOXD11, DPY19L1, SKA3, KCNAB3, GNB3, PCBP4, MAL, LPCAT3, GAB2, NBEAL2, SLC16A4, DOCK1, FAM20C, MKRN3, ABI1, COX7A1, FOLR1, ZFP62, IGF2BP3, PRMT1, MYRF, CBX3, KIFBP, HENMT1, CNTNAP2, LMAN2L, ARMC9, CACNG4, TTC28, TCEAL6, SHROOM3, ZNF282, KLHL13, LRRN4CL, KDM3A, KLK6, DPY19L3, KDELR1, HAUS5, INPP5J, NEIL1, CCSER2, POU3F4, ZNF217, STK32B, LIPA, TPPP, FNBP1, ZNF547, ZNF30, GAS1, TRIB3, IFT172, AR, ZNF594, DDX17, SLC48A1, DIAPH1, ATP13A4, RAP1GDS1, ZNF212, CHADL, FBXO31, SLC45A3, NTN5, ZAR1, SH3BGRL2, ZNF92, DEPDC1B, IGFBP2, HEXD, SLC30A7, TTC27, GPSM2, C8orf88, GSC, ARHGAP21, MAP9, PPFIBP2, PLP1, SIK3, C1R, IL1RAPL1, ITGB8, SUGP1, TUFT1, HOXD13, ZNF586, SIN3B, CNTROB, RAB33A, RNF145, ZNF627, TCAF2, LNPK, EXO5, B3GALT1, PCDHB13, IFT56, CCDC57, LASP1NB, NINJ2, ZFP90, JAKMIP2, FAM133A, NPHP1, H4C8, TRAPPC14, NKIRAS1, ZNF222, LMNB2, IFT81, SFI1, NUP107, OSBPL6, CD59, SLC22A5, CD200, POPDC1, RAB11FIP4, TMEM43, PHETA1, ZNF606, FAM124A, CAB39L, STMP1, HOXA7, NET1, ULBP1, ZNF793, TROAP, TREM2, NDUFAF3, IFIT2, S1PR5, VSTM2B, POM121, LRP10, ZNF577, TMEM235, MIOS, AVL9, NOS1, L1CAM, CCDC85A, C19orf44, HMSD, CFAP157, TMEM151A, ZBTB42, SEC24A, RASL10A, PADI2, TRIM62, QPCTL, ZNF503, TRMT1, PPFIA2, CHPF2, ZNF543, ATXN7L2, PABPC1L, SRPX2, RGCC, PLAGL2, SLITRK1, STK33, JAM3, PAQR8, TTK, ZDHHC1, ANXA7, PTOV1, UBE2S, PPP1R12B, CLEC18B, HCN2, FAM222A, C5orf34, NRF1, MAP3K20, MIER3, RASGEF1C, HELZ2, DOCK7, FKBP10, SPOCK2, RNF125, ABHD6, SP8, ZNF420, WDR35, ST6GAL1, DHX33, SCNN1D, SCNN1B, ABCA2, APBA3, PHKB, KRABD1, NPIPA5, ZNF473, CHST2, FNDC4, TBL2, SAFB2, ZNF530, ACTR3B, MEOX2, ZCCHC24, TTLL11, TMEM131, MYH14, WDR18, IL1RAP, SLC39A12, CDCA5, DHX40, EPHB4, ZFP69, CDCA7, SF3A3, TMEM231, OXTR, TRIM36, PCLAF, ULK1, FBXW4, TSNAXIP1, PIK3IP1, DNAH5, CCDC93, LENG8, CDH2, ERCC2, AJAP1, MAN2C1, ZNF365, ARSD, MAMDC4, LAMB2, CLTA, ARHGAP24, MAGEH1, PAXIP1, H2AZ1, TBX15, RAPGEF5, FAM219A, ZNF493, IARS1, ZDHHC11B, ATP6V1E1, HOXC4, GJB1, UNC119B, DALRD3, TM9SF1, PIMREG, CDC20, CASP6, PAXBP1, HROB, ZNF107, TNFRSF1A, GALNT1, NDRG2, LY6H, MISO1, ZNF616, SUPT5H, VPS37D, GPR143, EPHX1, SNX22, PPP1CB, LDB3, ADCY6, ZNF585B, NPAS2, IQCE, LSR, MYOM1, ZNF432, CFB, AFDN, MYORG, IFIT3, LHFPL6, CD320, GPC1, NCAPG, FBXL12, FOXC1, SHISA4, KIF20A, ZNF32, HNRNPH1, MTFP1, POT1, KLHL29, KCNC3, ATP10D, UCP2, CPT1A, MATCAP2, SHISA7, OSGIN1, SPTSSB, UGT8, CFAP91, GPR108, IQGAP1, GATAD1, CPNE3, GRIK5, NDN, EFNA5, CCNY, ZNF615, SH3GL3, ARRB1, DYNC2I2, SEC61G, TMEM67, PDK4, CLDN15, ULBP3, AMOTL2, YIPF2, KNTC1, IRAG2, MKS1, ATP1A1, DENND6B, ZNF587B, ATP5MK, TTYH2, KIAA1755, EPHA3, TMEM181, OGN, IFT22, ADNP, KPTN, NENF, GGH, GJA3, NETO2, CDAN1, TSHZ3, STX2, CARM1, CCNA2, PTK7, LRRC3B, EML6, MAG, TXNDC15, INHA, TMIGD2, GUK1, DYNC2I1, PEDS1, MSI2, TF, FAM3C, SCNN1G, ZNF181, KIF15, KIAA0930, SIRAL1, MS4A7, SCARA3, RHBDD2, ENPP2, L3MBTL4, ACSS3, PROM1, ZNF439, TBC1D12, ZNF786, GNAI1, CNTNAP4, TMED7, FAM171A1, CCNB2, ZNF324B, KIF23, TWSG1, MTX3, FAM193B, WDR5, EEIG1, ADAMTS3, SLC37A3, SEMA4B, MOV10, TMED9, TASP1, PRRG1, FOXO1, MRC2, RASAL1, CLBA1, CHSY1, SYNE3, PRDX4, GIT1, ILF3, CNP, GLMN, MIDN, NBPF15, PRELP, MRPL43, CPXM2, SFR1, NKAIN1, ZNF567, DUSP7, SNAPC4, CA12, ZNF334, SELENOP, SLC4A7, OLR1, MOG, SMC4, ZNF132, ZNF566, PPM1H, SLC35B4, TMEM248, CTH, SLC26A2, ZBTB47, TYW1, CEP89, THBS3, ANLN, H2AZ2, FAM167A, TIMCC, RXRG, LRFN3, PTPRF, ADAP1, TRABD, C19orf18, ZNF234, CTU2, ZNF827, CTNNBIP1, NFAM1, MAP3K12, TRIM8, CD22, LOX, AUTS2, ZNF316, TRIP10, CA10, PRCD, FANCA, HOXC13, MEN1, TESK2, ELMOD2, PYGO1, USP42, MXI1, GSN, SLC39A8, INPP1, CST3, ADD3, KIF27, APOE, LMNB1, HS3ST3B1, LCNL1, BAG3, NCLN, SBNO2, SLC16A2, SERINC5, TTC21B, ZNF347, MRNIP, PTPN14, PIR, ZNF45, GFOD1, CFAP210, ANK3, ZNF614, MRPL32, CUL7, PDGFD, DPYD, LARS1, AURKB, GAL3ST1, ARL4A, CCND1, SALL1, CEBPG, TRIM45, TMEM209, CDH24, MYLK, MEGF8, RBP5, ZNF160, FBXO21, ABHD17C, SRCIN1, PDIA4, SGK3, SPOUT1, MOBP, KIF6, DLG2, PWWP2B, LIPE, EN2, MMP14, WDR90, EMCN, EBF4, ZNF260, MAN1B1, QNG1, SERP2, RAD18, DIP2C, AP3D1, EPAS1, STAM, PGBD5, LIN37, ABTB2, MTERF2, GPR27, PPIF, SOX11, ATG4B, ZNF140, MYO18A, ZNF714, LAMA2, NES, BCL6, FANCC, TSHZ2, REPS2, P4HA2, CNTN1, SAXO2, MIMS2, DYNC1I1, RBBP8, STK11, N4BP2, FMNL2, RSBN1L, PBLD, SLC26A7, TPX2, SIX5, MAST2, FUT9, VTI1B, ZNF441, ST3GAL4, ERICH3, IGSF3, SEPTIN8, KLHL17, HOXD1, RAB3D, DAAM2, PRR5, AVPI1, ABR, SYTL3, DPYSL3, ERGIC3, TTC39C, OLIG2, CTNNA3, GSAP, SPC25, IL13RA2, SLC35D1, CNTN2, RERGL, RGS6, TLCD2, TGIF2, HHIP, SYT9, TARS3, HIC1, DRC3, ZNF551, HMGXB3, GTPBP3, DMWD, BLM, PLEK, FAAH, DLGAP4, MAML1, MARCKSL1, CNDP1, GOT1, APOD, ZC3HAV1L, SLC7A14, ZKSCAN7, LDLRAP1, NKX2-5, EXOC4, MTA1, TYK2, GNAL, SNCAIP, VILL, KLHL32, SLC31A2, GLT8D1, NOXA1, RSPH3, PAM, ZNF146, CSDC2, NRCAM, RCN2, PPP5C, ZNF440, XXYLT1, MTMR7, POM121C, CCDC85B, PLEKHH1, SEC61A2, PHOSPHO2, ATXN2L, JAKMIP3, FBLN5, IP6K3, INTU, ATL1, GIMAP7, BCL2L12, UBE2C, LMAN2, CACTIN, MYEF2, BCL2L2, IRF2BPL, UBE2H, CPEB3, KCNJ5, BMPER, ZNF225, LOXL1, SMO, GFPT2, MAP7D1, RNASE6, ADO, TAF1C, WDR36, TCTN1, NDC80, BEST1, CLDND1, PICALM, SACK1D, KIF14, CNTFR, HMG20B, AFMID, S100B, KCTD4, ST3GAL5, RABL2B, DIRAS3, ABCA13, TNRC18, NKX6-2, FBXW9, ZNF587, RCCD1, MST1, BIRC7, GHITM, ZNF709, EXO1, CENPA, CDCA2, TMEM126A, CDH20, ATP10B, RCC1L, DNAJC6, SHTN1, IRGQ, VXN, BORCS7, DLGAP5, PAQR4, RHOU, B3GAT1, ARL3, TRIM28, ARB2A, ADGRA3, PDZD2, BCAS1, TOP3B, ARL2, RAB40B, TMEM259, ZNF444, VN1R1, ZNF254, ALDH2, LSM7, RBAK, NRG3, KDELR2, RALBP1, STXBP6, CHAF1B, ZNF354C, EFEMP2, ZDHHC4, DOCK10, EFNA2, MAGEE1, SNX7, CDK5RAP3, SYNDIG1, RFNG, THEM4, ERVK3-1, RAD54L, ABHD12B, RTKN, ECT2, AJUBA, PITX1, PPP1R14A, PREX1, POLD1, ZNF175, GPD1, KCNJ9, NKAIN2, MAP7, NFXL1, PARP6, HSD3B7, CDK20, DAB2IP, RGL1, PAIP2B, PPP1R1A, LDLR, SYDE1, NCAPG2, FOLR2, SEMA6A, LRWD1, LRRC63, FOXD3, NRP1, ARHGAP22, FEM1C, HPN, SNRNP70, EDIL3, ANKRD61, FBXO46, AKAP8L, OLIG1, GOLGA8B, CRHBP, TSPAN6, CSNK1G2, CRY1
Column: 40537_2022_643_MOESM2_ESM.xlsx-Table_S7-Differentially_expressed_genes_between_responders_and_non-responders_in_post-anti-PD-1_treatment_samples

Paper: PMC9281265 (part 2 of 2)
